Paper: PMC7288578
Gene lists read by software from the paper's tables and supplementary files (Rummagene). Names were converted to human gene symbols, whatever the organism studied; row order is not kept.

Column: ao0c00962.nxml--gene_name
Caption: In the proteomics determination of the three time periods (3, 6, and 1**2**)  Optimized Differentially Expressed Proteins of the 12 h Group (C/K: Up-Regulated > 1.5, Down-Regulated < 0.83)ABCC4MAFFSEC61BSTON2TMOD2CYP1A11.716976352GDF15ITGA2CEMIPHBA1NAB2IGFBP1SERPINE1HSP90AA4PRHOCHNRPKCEBPARELNZNF444ACTBTF3SCDC8orf59
Genes (21): ABCC4, BTF3, CEBPA, CEMIP, CYP1A1, GDF15, HBA1, HNRNPK, IGFBP1, ITGA2, MAFF, NAB2, RBIS, RELN, RHOC, SCD, SEC61B, SERPINE1, STON2, TMOD2, ZNF444
